Source: Rummagene, which extracts columns of genes from supplementary tables. Genes are given as human symbols even where the study used another organism, and not in the table's order.

Genes (7): FOLR1, ICOS, CD4, TNFRSF4, CD8A, PTPRC, TNFRSF9
Column: mmc2.docx-1-Antibody
Caption: Supplementary Tables S1-S3

Paper: PMC8846576
